Source: Rummagene, which extracts columns of genes from supplementary tables. Genes are given as human symbols even where the study used another organism, and not in the table's order.

Genes (15): ALK TULP4 WDR36 JMY PRKCB SIPA1L3 NIPAL2 ALB ARHGAP11B MRPS33 FGA NOMO1 SLC35F3 FBRSL1 CCNA2
Column: 12864_2021_8098_MOESM1_ESM.xlsx-Sheet1-Unnamed_3
Caption: two samples with at least one chimeric read indicating an integration into a gene (**Supplementary Table S1**)  Table S1. AAV presence and integrations in paired Thai non-tumor (NT) and tumor (T) samples. (Excel)

Paper: PMC8588581
